Paper: PMC3424069
Gene lists read by software from the paper's tables and supplementary files (Rummagene). Names were converted to human gene symbols, whatever the organism studied; row order is not kept.

Column: v1.xml-Table_1-Primer
Genes (9): COL2A1, ACAN, ADAMTS4, COL6A2, MMP13, KRT8, COL1A2, GAPDH, SOX9
